Paper: PMC10906920
Source: Rummagene, which extracts columns of genes from supplementary tables. Genes are given as human symbols even where the study used another organism, and not in the table's order.

Column: sciadv.adh7748_sm.pdf-0-Unnamed_0
Genes (18): DLX5, EOMES, GABRP, GATA3, GRHL3, HMBS, ISL1, KRT14, KRT18, KRT5, KRT8, MSX1, TBXT, TFAP2A, TFAP2C, TP63, VTCN1, WNT6
